Paper: PMC5653927
Gene lists read by software from the paper's tables and supplementary files (Rummagene). Names were converted to human gene symbols, whatever the organism studied; row order is not kept.

Column: CJP2-3-258-s005.xlsx-Sheet1-Unnamed_4
Caption: Table S3. All mutations called for each dysplastic sample and duplicate. Mutations highlighted in grey were used in final calls  Click here for additional data file
Genes (24): PTPN11, TP53, JAK3, KRAS, MLH1, FBXW7, IDH1, EGFR, ERBB2, GNA11, KIT, APC, NRAS, ALK, GNAS, GNAQ, RET, CDKN2A, PDGFRA, ERBB4, MET, RB1, SMAD4, KDR

Column: CJP2-3-258-s005.xlsx-Sheet1-Unnamed_9
Caption: Table S3. All mutations called for each dysplastic sample and duplicate. Mutations highlighted in grey were used in final calls  Click here for additional data file
Genes (10): SMAD4, ERBB2, APC, SMO, KRAS, KIT, KDR, CDKN2A, MET, TP53

Column: CJP2-3-258-s004.xlsx-Sheet1-Unnamed_4
Caption: Table S2. All mutations called for each non‐dysplastic sample and duplicate. Mutations highlighted in grey were used in final calls  Click here for additional data file
Genes (13): SMAD4, ERBB2, STK11, EGFR, SMO, GNAS, TP53, SMARCB1, APC, CTNNB1, PIK3CA, CDKN2A, RET
